Paper: PMC7525127
Gene lists read by software from the paper's tables and supplementary files (Rummagene). Names were converted to human gene symbols, whatever the organism studied; row order is not kept.

Column: fneur-11-575953.nxml--Genes_n
Caption: 96-well RT2 Profiler Array with pre-loaded primers. Each plate contained 42 genes of interest (**Table 2**)  Gene and protein biomarkers analyzed in this studyCXCL1IL8IL6PAI-1ICAM-1ICAM-2SELESELPVCAM1PECAM1TIE2TIE1VWFCDH5ENGVEGFR-2VEGFAHO-1NOS3tPAuPAITGAM
Genes (41): HMOX1, NOS3, APOE, DLL4, IL6, SLC2A1, LRP1, CDH5, TEK, CXCL1, NOSTRIN, CDKN2A, ALDH1L1, PLAU, TIE1, SELP, CXCL2, GJA1, ENG, ESAM, CSF2, CXCL8, EMCN, PLAT, PECAM1, SELE, CDKN1A, ICAM2, KDR, VEGFA, ITGAM, VWF, ICAM1, OCLN, TJP1, ADGRL4, VCAM1, CLDN5, SERPINE1, FLT1, ACTA2

Column: fneur-11-575953.nxml--Proteins_n
Genes (19): NOS3, TEK, ICAM2, HMOX1, ENG, SERPINE1, TIE1, PECAM1, ITGAM, CXCL1, IL6, CXCL8, CDH5, SELP, SELE, VCAM1, VEGFA, ICAM1, VWF

Column: Table_1.XLSX-Gene_Functions-Gene
Caption: Click here for additional data file
Genes (39): PLAT, CLDN5, ITGAM, ACTA2, NOS3, CXCL8, ENG, CDKN1A, APOE, KDR, TIE1, SERPINE1, TJP1, SLC2A1, SELE, VWF, ICAM1, SELP, TEK, IL6, HMOX1, CXCL1, ADGRL4, GJA1, CDKN2A, DLL4, ICAM2, CXCL2, LRP1, EMCN, VEGFA, CSF2, VCAM1, OCLN, CDH5, ALDH1L1, FLT1, MADCAM1, ESAM

Column: Table_1.XLSX-Olink_NPX_Data-Protein; Table_1.XLSX-Olink_LOD-Protein
Caption: Click here for additional data file
Genes (17): PECAM1, TIE1, ICAM1, NOS3, SELP, ITGAM, CXCL8, ICAM2, CXCL1, CDH5, SELE, VCAM1, HMOX1, VEGFA, IL6, TEK, ENG
